Paper: PMC9305285
Source: Rummagene, which extracts columns of genes from supplementary tables. Genes are given as human symbols even where the study used another organism, and not in the table's order.

Column: CGE-101-481-s001.docx-0-Gene
Caption: In the past **1**  Supplemental table 1 New genes reported in the last 10 years with CIBERER participation  Click here for additional data file
Genes (73): ADAR, ADCK2, ATP4A, ATRX, BMP1, CCNF, CFHR1, CHKB, CLIC5, CLTRN, DEGS1, DLST, DNMT3B, EDC4, EGR2, ERCC4, ERMN, FAN1, FANCM, FXR1, GDF2, GGPS1, GLI1, GPATCH3, GRIA2, HEPACAM, HNRNPH1, IMPG1, JMJD1C, KCNN3, KCNV1, KDELR2, KITLG, LIPT1, MAPKAPK5, MAX, MDH2, MORC2, MPZL2, MTO1, NAXD, NDUFA8, NFU1, NLGN1, NPPC, OTOG, OXA1L, PAPPA2, PDE2A, PIAS4, PIK3CA, PIK3R1, PLOD2, POPDC3, POT1, PRKG2, RDH11, RFWD3, RNF125, SAMD11, SERAC1, SHMT2, SLC7A2, SLC7A8, SMPX, TENT5A, TNFAIP3, TNPO3, TOP3A, TRAPPC11, WDR35, WNT1, ZNF408
